Paper: PMC13704759
Source: Rummagene, which extracts columns of genes from supplementary tables. Genes are given as human symbols even where the study used another organism, and not in the table's order.

Column: v1.xml-Table_1-Formulation_Code
Genes (10): ATP5PF, F10, F11, F12, F2, F3, F5, F7, F8, F9
